Gene lists read by software from the paper's tables and supplementary files (Rummagene). Names were converted to human gene symbols, whatever the organism studied; row order is not kept.

Genes (8): ATG14 DCPS FUT3 GIMAP7 IL33R KIRREL3 MGAT5 NLRP12
Column: fcvm-09-868749.nxml--Nearest_gene
Caption: disease and so forth. The detailed information of removed SNPs is presented in Supplementary **Table 1**  The characteristics of SNPs and their associations with exposures and outcomeKIRREL3IL1RL1MGAT5DCPSGIMAP7NLRP12ATG14FUT3

Paper: PMC9037587
